Source: Rummagene, which extracts columns of genes from supplementary tables. Genes are given as human symbols even where the study used another organism, and not in the table's order.

Genes (76): RPL10 RPL10A RPL11 RPL12 RPL13 RPL13A RPL14 RPL15 RPL17 RPL18 RPL18A RPL19 RPL21 RPL22 RPL23 RPL23A RPL24 RPL26 RPL27 RPL27A RPL28 RPL29 RPL3 RPL30 RPL31 RPL32 RPL34 RPL35 RPL35A RPL36 RPL36A RPL37 RPL37A RPL38 RPL39 RPL4 RPL41 RPL5 RPL6 RPL7 RPL7A RPL8 RPL9 RPLP0 RPLP1 RPLP2 RPS10 RPS11 RPS12 RPS13 RPS14 RPS15 RPS15A RPS16 RPS18 RPS19 RPS2 RPS20 RPS21 RPS23 RPS24 RPS25 RPS26 RPS27 RPS27A RPS28 RPS29 RPS3 RPS3A RPS4X RPS5 RPS6 RPS7 RPS8 RPS9 RPSA
Column: srep28619-s4.xls-Hi-C-Related_RPGs; srep28619-s4.xls-ChIA-PET_Direct-Related_RPGs; srep28619-s4.xls-ChIA-PET_Indirect-Related_RPGs; srep28619-s3.xls-Intersection100-Related_RPG; srep28619-s3.xls-Intersection85-Related_RPG; and 2 more
Caption: Supplementary table S3

Genes (77): RPL10 RPL10A RPL11 RPL12 RPL13 RPL13A RPL14 RPL15 RPL17 RPL18 RPL18A RPL19 RPL21 RPL22 RPL23 RPL23A RPL24 RPL26 RPL27 RPL27A RPL28 RPL29 RPL3 RPL30 RPL31 RPL32 RPL34 RPL35 RPL35A RPL36 RPL36A RPL37 RPL37A RPL38 RPL39 RPL4 RPL41 RPL5 RPL6 RPL7 RPL7A RPL8 RPL9 RPLP0 RPLP1 RPLP2 RPS10 RPS11 RPS12 RPS13 RPS14 RPS15 RPS15A RPS16 RPS17 RPS18 RPS19 RPS2 RPS20 RPS21 RPS23 RPS24 RPS25 RPS26 RPS27 RPS27A RPS28 RPS29 RPS3 RPS3A RPS4X RPS5 RPS6 RPS7 RPS8 RPS9 RPSA
Column: srep28619-s7.xls-RPGs_Mappability-Gene_Name
Caption: supplementary table s8

Genes (72): RPL10 RPL10A RPL11 RPL12 RPL13 RPL13A RPL14 RPL15 RPL17 RPL18 RPL18A RPL19 RPL21 RPL22 RPL23 RPL23A RPL24 RPL26 RPL27 RPL27A RPL28 RPL29 RPL3 RPL30 RPL31 RPL32 RPL34 RPL35 RPL35A RPL36 RPL36A RPL37 RPL37A RPL38 RPL39 RPL4 RPL41 RPL5 RPL6 RPL7 RPL7A RPL8 RPLP0 RPLP1 RPLP2 RPS10 RPS11 RPS12 RPS13 RPS14 RPS15 RPS15A RPS16 RPS18 RPS19 RPS2 RPS20 RPS23 RPS24 RPS25 RPS26 RPS27 RPS27A RPS28 RPS29 RPS3 RPS3A RPS4X RPS5 RPS6 RPS9 RPSA
Column: srep28619-s6.xls-Sheet1-Related_RPGs
Caption: supplementary table s5

Paper: PMC4921865
